Gene lists read by software from the paper's tables and supplementary files (Rummagene). Names were converted to human gene symbols, whatever the organism studied; row order is not kept.

Genes (18): HLA-A, HLA-B, HLA-C, HLA-DMA, HLA-DMB, HLA-DOA, HLA-DOB, HLA-DPA1, HLA-DPB1, HLA-DRA, HLA-DRB1, HLA-E, HLA-F, HLA-G, MICA, MICB, TAP1, TAP2
Column: Table_4.xlsx-All_samples-Gene; Table_4.xlsx-Covid-19_men_vs_Covid-19-women-Gene; Table_4.xlsx-Covid-19_women_vs_Covid-19-men-Gene; Table_4.xlsx-Covid-19_men_vs_Covid-19-men-Gene; Table_4.xlsx-Covid-19_women_Covid-19-women-Gene; and 5 more
Caption: correction for multiple tests (six different HLA-A supertypes) or when stratifying samples by sex (**Supplementary Table S2**)  Click here for additional data file

Paper: PMC8506217
